Paper: PMC10194374 (part 1 of 3)
Gene lists read by software from the paper's tables and supplementary files (Rummagene). Names were converted to human gene symbols, whatever the organism studied; row order is not kept.

Column: main.nxml--Gene_name
Caption: of viral infection, 830 genes with upregulated methylation levels and down-regulated expression levels and 37**6**  The top 10 mRNAs with upregulated methylation levels and down-regulated expression levelsLOC101750757ANKS6HRASLSGSTT1MARCH1KCNH5KIAA0513TSHZ3CDKL5DMBT1
Genes (9): ANKS6, CDKL5, DMBT1, GSTT1, KCNH5, KIAA0513, MARCHF1, PLAAT1, TSHZ3

Column: mmc2.xlsx-up_NA_vs_Control-Unnamed_13
Genes (526): ACACA, ACER3, ACLY, ACTG1, ADAM17, ADAMDEC1, ADAP1, ADCY9, ADD1, ADD3, ADGRA2, ADNP2, AFG1L, AGAP3, AGO1, AGO3, AIDA, AIFM2, AKR1B1, ALG13, AMER1, ANGPT1, ANKRD13A, ANKRD7, ANKS6, ANTKMT, AOPEP, ARFGEF3, ARHGAP35, ARHGAP45, ARL13B, ASAP1, ATG3, ATG4B, ATL1, AXIN2, B3GALNT1, B3GNT4, BABAM2, BECN1, BEND4, BGN, BKGD, BLOC1S4, BLOC1S5, BMP8B, BMS1, BORCS5, BPI, BRI3BP, BRSK1, BTBD8, BTG3, C15orf40, C1orf174, C1orf21, C21orf91, C3orf18, C5orf15, C5orf24, C5orf34, C6orf120, CALHM1, CALHM2, CALR, CAMSAP2, CAPN7, CARD11, CATSPER4, CBFA2T2, CBX6, CCDC191, CCDC32, CCSER2, CD276, CDH2, CDK13, CDK19, CDKN2A, CELF6, CENPO, CEP85, CES1, CFAP298, CFAP418, CFAP97, CGAS, CHAMP1, CHN1, CHN2, CHST15, CLMP, CMKLR1, CMTM4, CMTM7, CMTR2, CNTRL, COL22A1, COPS9, CORO1C, CPQ, CRACR2A, CRCP, CREG1, CSNK2A1, CTC1, CTTNBP2, CUL2, CUL9, CWC27, CYB5R1, CYBC1, CYP1B1, CYP51A1, CZIB, DACH1, DBNDD2, DCAF5, DCAF7, DCLRE1B, DDRGK1, DDTL, DDX19B, DGCR6, DGLUCY, DIAPH1, DNAH12, DNAJC2, DNAJC21, DNLZ, DPH7, DSTYK, DUSP11, DYNLL1, DYNLT3, ECE1, EEF1AKMT1, EFNA5, EHBP1L1, EMC6, ENKUR, ENOX2, EP400, EPHA5, ERBIN, ERCC4, ERCC5, ERGIC3, ERI2, ERLIN2, ERN1, ERO1A, ETV1, ETV5, EXD2, EXOC3L1, EXOC6B, EXOG, EXT2, FABP9, FAM117B, FAM120C, FAM151B, FAM171A1, FAM184A, FBN1, FEN1, FERMT2, FERRY3, FGL2, FLOT2, FOXJ3, FOXO1, FOXP4, FZD6, GAR1, GCNA, GGCT, GLB1L3, GLE1, GLI3, GLYR1, GMPR2, GOLM1, GPATCH11, GPATCH2, GPC1, GPR153, GPRIN3, GRK3, GUSB, GXYLT1, GXYLT2, HACD2, HAUS3, HCN2, HINT2, HK1, HMGXB4, HMOX1, HNRNPAB, HS3ST3B1, HS6ST2, HSP90AB1, HYAL2, ICE1, ICE2, IDI2, IDUA, IFT22, IFT81, IGF2, IKBIP, IKZF3, IKZF5, IL17F, IL4I1, ILRUN, IP6K2, IPO13, IQGAP1, ITGB2, ITPKA, ITPKC, JADE2, JMJD7-PLA2G4B, KANK1, KAT2B, KAT6B, KDM2A, KDM5B, KLC1, KLHL13, KLHL36, KLHL41, KMT2C, KRR1, LARGE1, LCA5L, LEF1, LGTN, LHFPL1, LHX1, LIMK1, LMO2, LPAR5, LRRC8D, LY86, LY9, MAGI3, MAK16, MANBAL, MAP3K20, MAP4K4, MAPK3, MAPKAP1, MARF1, MATN1, MB21D2, MBOAT1, MBOAT2, MCRIP2, MCU, MED1, METTL16, METTL21A, METTL3, MEX3A, MEX3B, MICOS10, MICOS10-NBL1, MICU1, MICU2, MIEF2, MIGA1, MIGA2, MILR1, MINPP1, MIS18BP1, MMGT1, MMP16, MMS22L, MOB3B, MOCS1, MORC1, MORF4L2, MPRIP, MRE11, MRM2, MRPL17, MRPL58, MSL3, MSMO1, MTERF2, MTG2, MTOR, MTRES1, MTRFR, MVB12B, MYBL2, MYO19, MZT2B, NAA25, NAA38, NACC2, NAIF1, NAXD, NCEH1, NDUFAF2, NECAB3, NECTIN3, NEMF, NEMP2, NIPAL2, NPHP1, NR3C2, NRN1, NRP1, NRROS, NUF2, OBI1, OCIAD2, ORC5, OVOL3, P3H1, PACC1, PACRGL, PALD1, PATZ1, PAX2, PBRM1, PCDH19, PCDH9, PCIF1, PCSK5, PDE5A, PDS5B, PGM1, PHAX, PIKFYVE, PIP4K2A, PIP4K2B, PKP4, PLA2G15, PLEKHA2, PLS1, PLS3, PLXNA1, POC1B, POFUT2, POLA1, POMK, POR, POU3F3, PPFIBP1, PPIP5K1, PPIP5K2, PPP1R9B, PPP2CA, PPP4R3B, PREX2, PRKCB, PROM1, PRORP, PRR14L, PSEN2, PSIP1, PSME3IP1, PSMG4, PTBP3, PTDSS2, PTGR2, PTPA, PUM3, PWWP3B, PYCR2, PYM1, QNG1, QSOX1, QSOX2, RAD51, RALGAPA1, RAP1GAP2, RAPGEF5, RARS2, RBFA, RBFOX2, RBPJ, RBSN, RFC1, RFX7, RHOG, RIC1, RIDA, RNF220, RPL39L, RREB1, RSPH10B2, RTCA, RWDD4, SASH3, SAXO2, SC5D, SCRN2, SDCBP, SDHAF3, SDR16C5, SEC13, SEC31A, SEH1L, SELENOM, SELENON, SELENOO, SEPTIN6, SEPTIN9, SERPINB6, SETD1A, SETX, SGCB, SGO2, SH2D6, SH3GL1, SH3PXD2A, SH3RF1, SHROOM2, SIX5, SLC17A5, SLC24A1, SLC2A1, SLC46A1, SLC60A2, SLC8A3, SLX9, SMARCA2, SMC4, SMC6, SMG8, SNX33, SPC25, SPECC1L, SPICE1, SPPL2C, SREK1, SRSF4, SRSF5, SRXN1, ST20-MTHFS, ST3GAL3, ST8SIA5, STK11, STRADB, STS, STX7, SUGP1, SUGP2, SUPT20H, SUSD6, SWT1, SYNC, SYNE1, SYNGAP1, SYNM, TADA2A, TAF1B, TAF8, TBCK, TCF4, TDP2, TECR, TET1, TGFBI, TICAM1, TIMM23, TIMM9, TIPE1, TLCD4-RWDD3, TLN1, TLN2, TMC6, TMEM131, TMEM184C, TMEM229B, TMX3, TMX4, TNFSF10, TNS1, TOR1A, TRAPPC9, TRMT10A, TRMT11, TRNAU1AP, TSHZ3, TSLIG2, TSPAN14, TSPAN18, TSTD2, TUBB4B, UBAC2, UBALD1, UBB, UBN1, UFSP2, UNC93B1, UPF1, UQCC1, USP22, USP9Y, VAMP7, VEGFA, WDR5B, WDR62, WFDC1, WIPF1, WRNIP1, XPA, XPO4, XPO7, XRCC6, YBX3, ZCCHC24, ZKSCAN7, ZMYM2, ZNF106, ZNF276, ZNF518A, ZNF711

Column: mmc2.xlsx-down_NA_vs_Control-Unnamed_7
Genes (991): AADAC, ABCA7, ABCB5, ABCC2, ABCC8, ABHD17C, ABI3BP, ABTB2, ACACB, ACCSL, ACOD1, ACSBG1, ADA, ADAMTS1, ADAMTS15, ADAMTS2, ADAMTS4, ADAMTS8, ADAMTSL2, ADCY3, ADH1C, ADORA3, ADRA1A, ADRA1D, AFAP1L1, AFG3L2, AFP, AGBL1, AGBL5, AGPS, AGR2, AGR3, AGRN, AHSG, AKAP10, AKAP14, ALB, ALDH1L2, ALDOC, ALG9, ALPK1, ALPK3, AMD1, AMER2, AMIGO3, AMN, AMPD3, AMZ1, ANKRD2, ANKS1B, AOC3, AP5Z1, APBB1, APOA4, APOA5, APRT, ARAP2, ARFGEF2, ARFIP2, ARHGAP11A, ARHGAP12, ARHGAP24, ARHGEF28, ARHGEF33, ARHGEF9, ARID4A, ARID4B, ARID5A, ARL11, ARL3, ARL4A, ARMC9, ARPP21, ARRDC4, ASAH2, ATAD2B, ATF3, ATG13, ATOSA, ATP10B, ATP2C1, ATXN7L1, AVPR1B, AWAT1, B3GNT7, BAZ2B, BCAN, BCAR1, BEND6, BEST4, BIK, BIRC2, BMAL1, BMP2, BORCS5, BRAF, BRD2, BRD8, BST1, BTC, BTNL2, BUD13, BZW2, C10orf67, C16orf96, C1QTNF6, C3, C6orf58, CA9, CAB39, CABP1, CABP2, CACFD1, CACNA1C, CACNA1H, CACNA1S, CALB2, CALHM3, CAMKK2, CAMKV, CAP2, CAPN3, CAPSL, CASP10, CASP8, CASR, CASZ1, CCDC183, CCDC186, CCDC28B, CCDC57, CCDC73, CCDC88A, CCDC93, CCK, CCL4, CCN1, CCN4, CCNJL, CCNL1, CCNL2, CCNT1, CCR10, CD247, CD38, CD83, CDC42EP4, CDH17, CDH23, CDKL2, CDKN1A, CDKN1C, CEBPZ, CELA2A, CELF1, CELF3, CELF4, CELF5, CELSR1, CEP170B, CEP20, CEP68, CEP85L, CEP95, CFAP251, CFAP263, CFAP36, CFAP74, CFAP92, CHADL, CHD7, CHKA, CHRDL2, CHRM5, CHST3, CILP, CIMIP2A, CITED4, CLASP2, CLCF1, CLCN6, CLIP1, CLIP2, CLK1, CLK4, CLTCL1, CMBL, CMPK2, CMTR1, CNGA1, CNKSR1, CNN1, CNOT10, CNTN4, COL13A1, COL17A1, COL27A1, COL4A5, COL7A1, COLEC11, CP, CPA6, CPEB2, CPNE8, CPT1A, CRABP2, CRCP, CREB3L3, CREB5, CREM, CROCC, CSF1, CSF3, CSMD2, CSNK1G1, CSPP1, CSRNP1, CTBP2, CUBN, CUX2, CXCR5, CYLD, CYP19A1, CYP27A1, CYP2D6, CYP4F11, CYSLTR1, CYTH1, DALRD3, DAPK2, DDIT3, DDR2, DDX60, DEAF1, DENND4A, DESI2, DGKH, DGKZ, DHRS11, DHRS7, DHX58, DIO2, DIP2A, DIS3L, DIXDC1, DLL4, DMTF1, DNAAF11, DNAH10, DNAH11, DNAH17, DNAJA3, DNM3, DOCK3, DOT1L, DRAXIN, DRC10, DRC2, DRC5, DSP, DST, DTHD1, DUSP1, DUSP16, DUSP18, DUSP5, DUSP8, DYRK2, ECT2, EDF1, EEF1A2, EEIG2, EFCAB5, EFCC1, EGR1, EGR4, EIF2AK2, EIF2B5, EIF4A2, EIF5, ELAPOR1, ELL, ELN, EME2, EMILIN2, ENSA, ENTPD7, EPC1, EPHA2, EPHA5, EPN2, EPSTI1, ERC2, ETS2, ETV7, EVA1B, EVI2A, EXOC3L1, EYS, F13B, F2, F8, FAAP24, FAM110A, FAM117A, FAM124B, FAM193A, FAM78B, FAXDC2, FBXL20, FBXL7, FBXO15, FBXW5, FER1L5, FERMT2, FETUB, FGF14, FGFBP2, FGGY, FHOD1, FIGLA, FILIP1, FMR1, FNBP4, FNIP2, FOS, FOXJ1, FOXK2, FOXM1, FREM1, FRMD4B, FRMPD3, FSD2, FYN, FZD5, GAB2, GABRD, GABRR2, GATA2, GCGR, GCK, GEM, GHRH, GIPC2, GJC2, GJD4, GK, GLI2, GLIS1, GLYCTK, GNAT1, GNB5, GOLGA4, GOLPH3L, GPAT2, GPATCH2L, GPATCH3, GPR119, GPR137C, GPR153, GPR17, GPR39, GPR55, GPX3, GREM1, GRHL3, GRTP1, GSDME, GUCA1A, H3C1, H3C10, H3C8, H4C9, HAS2, HBEGF, HBP1, HCFC2, HCN1, HDAC9, HECTD1, HECTD2, HENMT1, HIC1, HK2, HNRNPA0, HRG, HSP90AB1, HSPA2, HSPA5, HSPB1, HSPB2, HTR2C, HTRA1, HYAL3, ICAM5, ID4, IER5, IFI27L2, IFI35, IFIH1, IFIT5, IFITM10, IFITM3, IFNW1, IGDCC4, IGSF3, IL10, IL10RA, IL12B, IL12RB2, IL17C, IL1B, IL20, IL2RA, INHBA, INHBB, INO80, INSC, IPO13, IQCB1, IRF1, IRF2, IRF8, ITGB3, ITGB6, ITIH6, JMJD1C, JPH2, JUN, KALRN, KANSL3, KATNAL2, KAZN, KBTBD12, KCNG1, KCNJ11, KCNJ15, KCNJ4, KCNJ5, KCNMA1, KDF1, KDM4C, KDM7A, KEL, KIAA1217, KIAA1614, KIAA2013, KIF18A, KLF11, KLF4, KLF5, KLF6, KLHL15, KLHL24, KLHL42, KMT2E, KNG1, LACC1, LAPTM4B, LARP4, LARP4B, LAT2, LEKR1, LIF, LIMK1, LIMS2, LIPI, LONRF1, LOXHD1, LRIG1, LRIT3, LRR1, LRRC15, LRRC38, LRRC7, LRRC73, LRTOMT, LSM10, LSM7, LUC7L2, LVRN, LY6E, LZTS3, MACF1, MAD2L2, MAFF, MANBA, MAP10, MAP1A, MAP2K3, MAP3K4, MAP3K5, MAP3K8, MAP7, MAPK10, MAPK6, MAPKAPK2, MARCHF4, MARCHF8, MARK1, MARVELD2, MASP2, MAST3, MATK, MBOAT2, MCL1, MCMDC2, MCOLN3, MED12L, MEF2D, MEIKIN, MEPE, MESP1, MFNG, MGAT4D, MICAL1, MINAR1, MIS18BP1, MISO1, MLLT10, MMP23B, MOB3C, MPEG1, MPND, MPRIP, MPZL1, MRAP2, MRPS18A, MRTO4, MSMP, MTA1, MTCL2, MTMR4, MTRF1L, MX1, MXI1, MYH10, MYH11, MYH13, MYH7, MYLK3, MYO16, MYO1G, MYO5C, MYO7B, MYO9A, MYOT, MYOZ3, N4BP2, N4BP2L2, NAA60, NABP1, NACAD, NDOR1, NDRG4, NDST3, NECAB2, NEFL, NEK10, NEUROD1, NEUROD2, NEUROG2, NFAM1, NFASC, NFKB1, NFKB2, NFKBIA, NFKBIE, NFKBIZ, NGF, NIN, NME8, NOCT, NOL8, NOM1, NR1D1, NR4A1, NR4A2, NR4A3, NRF1, NRTN, NXPH2, NYX, OASL, OBSCN, OBSL1, OC90, OGA, OGDHL, ORAI2, OSBPL2, OSCP1, OSER1, OTULIN, P2RX3, P4HTM, PAFAH2, PALLD, PAN2, PANX1, PAQR7, PARD6A, PARK7, PARP12, PARP14, PARP6, PASD1, PAX1, PAX7, PCDH15, PCDH8, PCF11, PCGF5, PCSK1, PDE1A, PDE4B, PDE4C, PDE8A, PDK4, PDZD2, PELI1, PER2, PFKFB3, PFKFB4, PFN2, PGAP3, PGPEP1, PHACTR1, PHACTR3, PHETA1, PHF20L1, PI16, PI4K2A, PIBF1, PIK3R3, PIM3, PITPNM2, PKD1, PKD2, PKD2L2, PKIG, PLA2G2E, PLCH2, PLD4, PLEKHF1, PLEKHG1, PLEKHH2, PLEKHH3, PLEKHM3, PLK2, PLK3, PLSCR1, PLSCR5, PMAIP1, PML, POF1B, POLR3E, POMC, POU1F1, POU2F1, PPFIBP2, PPM1B, PPM1K, PPP1R12A, PPP1R13B, PPP1R42, PRKAG2, PRKAR2B, PRKG2, PRPF39, PRPSAP1, PRR15, PRR29, PRR7, PRRT1B, PRUNE1, PTCHD3, PTGER4, PTH1R, PTS, PUSL1, PWWP2B, PYCR1, QRICH2, R3HDM4, RAB25, RAB30, RAB38, RAB44, RAB9A, RABGGTB, RAD51B, RADIL, RAI14, RANGAP1, RASA1, RASA2, RASD1, RASGEF1A, RASGEF1B, RASGRP1, RASL11B, RASSF3, RASSF6, RBM17, RBM19, RBM26, RBM41, RBM5, RELT, RETREG1, REV3L, RFC5, RGS1, RGS2, RGS9, RGSL1, RHOB, RHOBTB2, RHOBTB3, RHOJ, RHOU, RIMBP2, RIMS3, RIPK2, RLBP1, RLF, RNF103, RNF122, RNF130, RNF213, RNF223, RNF24, RNF6, ROBO3, RP1L1, RPS29, RSPH9, RSRC2, RTTN, RUBCNL, RUNDC1, RUNX2, RXFP2, S100A11, SACK1D, SACS, SAMD7, SAMD9L, SAMSN1, SAXO1, SCG2, SCG5, SCNN1A, SDK1, SEMA5B, SENP1, SEPTIN5, SERINC4, SERPINF2, SERTAD2, SETDB2, SFI1, SGK1, SGPL1, SH2B2, SH2B3, SH2D3C, SH3BP2, SH3BP5, SH3GLB2, SH3PXD2B, SHTN1, SIK1, SIK3, SIRAL1, SLA, SLC12A4, SLC12A5, SLC13A1, SLC13A3, SLC15A1, SLC17A6, SLC19A3, SLC22A13, SLC22A2, SLC22A3, SLC24A1, SLC25A25, SLC25A47, SLC25A51, SLC26A11, SLC26A9, SLC27A2, SLC29A4, SLC35E4, SLC38A7, SLC38A8, SLC39A8, SLC3A1, SLC43A3, SLC4A10, SLC4A2, SLC4A5, SLC4A7, SLC4A8, SLC5A7, SLC60A1, SLC6A17, SLC6A2, SLC7A3, SLC9A5, SLC9B2, SMAP2, SMIM10L1, SMIM9, SMNDC1, SMOX, SNTB2, SNX10, SNX19, SOCS3, SOX5, SPIC, SPIRE1, SPNS3, SPRED2, SPRY1, SPTY2D1, SRC, SRCIN1, SRP72, SRPK2, SSH2, SSR1, ST14, ST3GAL6, ST6GALNAC1, ST6GALNAC2, STAM2, STAR, STARD3NL, STAT4, STEAP4, STK11IP, STK40, STOX1, STOX2, STRBP, STX3, STYXL1, SULF1, SUMO2, SUN2, SYDE2, SYN2, SYNE3, SYNPO, SYT4, TACC1, TACC2, TADA1, TBC1D8, TBK1, TCAP, TCF12, TCF15, TDRD9, TEKTIP1, TENM3, TERT, TET2, TEX10, TEX14, TFEC, TGM2, THSD7A, TIFA, TJAP1, TJP2, TM7SF3, TM9SF2, TMEM151B, TMEM218, TMEM240, TMEM278, TMEM39B, TMEM42, TMEM52, TMOD2, TMOD4, TMPRSS13, TNFAIP2, TNFAIP3, TNFRSF10B, TNFRSF13C, TNFRSF1B, TNFRSF6B, TNFRSF8, TNFSF4, TNIP1, TNIP2, TNIP3, TNN, TNNC1, TNXB, TOGARAM1, TPM1, TPM4, TRAF1, TRAF2, TRAF3, TRAFD1, TRAK1, TRANK1, TRH, TRIB1, TRIM13, TRIM25, TRIM42, TRIM50, TRIM63, TRIM7, TRIO, TRIOBP, TRPM2, TRPM5, TRPV3, TSC22D1, TSHZ2, TSPAN13, TTC39A, TUB, TUBG1, TUT4, TWF2, TXNIP, UBE2L6, UBE2O, UBE3C, UCK1, UGT1A1, UMODL1, UNC119, UNC13D, UNC93B1, UROC1, USH1C, USP18, USP19, VAMP1, VAMP2, VAV3, VDAC3, VDR, VEPH1, VEZF1, VGLL2, VKORC1L1, VWA1, VWA5A, VWDE, WDFY3, WDR43, WDR6, WIPI1, WSB1, WWP2, XBP1, XKR6, XPA, XRRA1, YPEL4, YPEL5, ZBTB2, ZBTB21, ZBTB40, ZFAND5, ZFYVE21, ZFYVE9, ZNF451, ZNF532, ZNF541, ZNF598, ZNF638, ZNF800, ZNF804B, ZNF831, ZNFX1, ZSWIM1, ZXDC

Column: mmc2.xlsx-down_NA_vs_Control-Unnamed_13
Genes (161): AADACL2, AADACL3, ABHD17C, ACOD1, ACSBG1, AGPAT1, AHSG, AKR1C1, ALDH3B1, AMER2, AMZ2, AOPEP, ARAP2, ARHGAP11B, ARL4A, BEND6, BMAL1, BORCS5, BRD2, BTC, C19orf12, C1orf115, CABP5, CALHM3, CASP8, CCDC183, CCNL1, CD247, CDH17, CEACAM1, CELA2A, CELF1, CELF4, CELF5, CEP95, CFAP36, CFAP68, CLIP1, CMTR1, CRCP, CREM, CSF2RB, CSRNP1, CUX2, CYP19A1, DDIT3, DHX58, DNAAF9, DNAJA3, DUSP21, EIF2AK2, EPHA5, EPN2, F2, FAM193A, FERMT2, FGF14, GIPR, GJC2, GK2, GPATCH3, H1-5, H2AC20, H3C15, HENMT1, HK2, HSP90AB1, HSPA1A, HSPA5, IFIH1, IFITM2, IL19, INO80, IPO13, IRF2, IRF8, ITIH6, KAZN, KBTBD12, KDM4C, KDM7A, KLHL42, KMT2E, LACC1, LARP4B, LAT2, LRR1, MAD2L2, MANBAL, MAPK4, MBOAT2, MIS18BP1, MMP23B, MOB3C, MPRIP, MRAP2, MX1, MYO16, MYOT, N4BP2L2, NAA60, NABP1, NECAB2, NEUROD1, NUGGC, OCEL1, ORAI3, OSCP1, PAN2, PARK7, PCDH15, PCDH8, PDE4A, PELI3, PERP, PFN2, PGAP3, PIBF1, PLA2G4E, PPP1R42, PRUNE1, PTGER4, PWWP2B, PYCR2, RAB9A, RAD51B, RBM10, RBP2, RFK, RGSL1, RNF183, RSPH9, SERPINF2, SGK1, SH2B1, SLA, SLC15A1, SLC17A6, SLC24A1, SLC25A47, SLC7A7, SLC9B2, SMAP2, TADA1, TJAP1, TNFRSF6B, TNFRSF8, TNFSF10, TOMT, TRANK1, TRH, TRIM74, TSHZ2, TTC39A, TWF2, UNC93B1, WDFY3, XPA, ZBTB21, ZFAND5, ZNF831

Column: mmc4.xlsx-Sheet1-mRNAs_with_Down-m6A_and_Up-expression
Genes (314): ABTB2, ACOD1, ADAMTS15, ADAMTS2, ADAMTS8, ADAMTSL2, ALPK1, AOC3, APOA5, ARAP2, ARHGEF28, ARID5A, ARL4A, ASAH2, ATF3, ATP10B, AWAT1, BCAN, BEND6, BIRC2, BMP2, C6orf58, CABP2, CAPSL, CASP8, CCDC57, CCL4, CCN1, CCNL1, CCNL2, CD247, CD38, CD83, CDC42EP4, CDH17, CDKN1A, CDKN1C, CEP85L, CFAP263, CHD7, CHKA, CHRDL2, CITED4, CLCF1, CLCN6, CLIP2, CLK1, CLK4, CLTCL1, CMBL, CMPK2, CMTR1, COL27A1, COLEC11, CPA6, CPNE8, CREB5, CREM, CSF1, CSF3, CSRNP1, DAPK2, DDIT3, DDX60, DENND4A, DGKH, DHRS7, DIP2A, DIXDC1, DNAAF11, DRAXIN, DRC10, DSP, DUSP1, DUSP16, DUSP5, DUSP8, DYRK2, EEIG2, EFCAB5, EGR1, EIF2AK2, ELL, EPC1, EPHA5, EPSTI1, ETS2, EVA1B, EXOC3L1, FAM110A, FAM124B, FAM193A, FAM78B, FBXO15, FGF14, FILIP1, FNIP2, FOS, FOXJ1, FOXK2, FRMD4B, GAB2, GEM, GIPC2, GK, GLI2, GLIS1, GOLGA4, GOLPH3L, GPATCH3, GPR137C, GSDME, H3C1, HAS2, HBEGF, HBP1, HCN1, HECTD2, HSPA2, HSPA5, HTR2C, ID4, IER5, IFIH1, IFIT5, IFITM3, IL10, IL10RA, IL12B, IL17C, IL1B, INHBA, INHBB, IQCB1, IRF1, ITGB3, ITGB6, JMJD1C, JUN, KALRN, KDM7A, KLF11, KLF4, KLF6, KLHL24, KMT2E, LACC1, LAT2, LEKR1, LIF, LIMK1, LONRF1, LRR1, LRRC38, LY6E, MAFF, MAP10, MAP3K5, MAPK10, MCL1, MESP1, MFNG, MGAT4D, MICAL1, MOB3C, MPEG1, MTMR4, MX1, MYLK3, NECAB2, NEUROD1, NFAM1, NFKB1, NFKBIA, NFKBIZ, NOCT, NR1D1, NR4A1, NR4A2, NR4A3, NYX, OASL, OGA, OSER1, PANX1, PAQR7, PARD6A, PARP12, PARP6, PASD1, PCDH8, PCF11, PDE4B, PDE4C, PDK4, PDZD2, PER2, PFKFB3, PHETA1, PIK3R3, PIM3, PLEKHG1, PLEKHH3, PLK2, PLK3, PMAIP1, PML, POF1B, PPP1R12A, PPP1R13B, PRKG2, PRR15, PTGER4, PWWP2B, RAB38, RASD1, RASGEF1A, RASGEF1B, RASGRP1, RASSF6, RBM17, RBM5, RELT, RETREG1, RGS1, RGS2, RGS9, RHOB, RHOU, RIPK2, RLF, RNF213, RNF223, RNF24, RSRC2, RTTN, RUBCNL, SAMD9L, SAMSN1, SAXO1, SCG2, SCG5, SERPINF2, SGK1, SH2B2, SH2D3C, SH3BP2, SH3BP5, SHTN1, SIK1, SLA, SLC13A1, SLC13A3, SLC19A3, SLC25A25, SLC25A47, SLC27A2, SLC35E4, SLC38A7, SLC39A8, SLC3A1, SLC5A7, SLC9A5, SMOX, SNX10, SOCS3, SPIC, SPRY1, ST6GALNAC1, STEAP4, STK40, STOX1, STX3, SULF1, SYT4, TCF15, TET2, TFEC, THSD7A, TIFA, TJP2, TMEM151B, TMEM52, TMPRSS13, TNFAIP2, TNFAIP3, TNFRSF10B, TNFRSF13C, TNFRSF1B, TNFRSF8, TNIP2, TNIP3, TNNC1, TRAF1, TRAF2, TRAF3, TRAFD1, TRANK1, TRIB1, TRIM25, TRIM42, TRIM7, TSPAN13, UMODL1, USP18, VAMP2, VAV3, VWDE, XKR6, ZBTB2, ZFAND5, ZNF800, ZNF831, ZNFX1

Column: mmc4.xlsx-Sheet1-mRNAs_with_Up-m6A_and_Up-expression
Genes (5): EPHA5, FOXK2, KALRN, RBM17, RELT

Column: mmc4.xlsx-Sheet1-mRNAs_with_Up-m6A_and_Down-expression
Genes (753): A2ML1, AACS, ABCA2, ABCA5, ABI2, ABRACL, ABTB3, ACAD8, ACLY, ACOT11, ACP3, ACSL6, ACSS1, ACTG1, ADA2, ADAM23, ADCY9, ADRA1B, AFF2, AGL, AGO1, AIDA, ALDH9A1, ALG10, ALG11, ALPK2, ANGPTL2, ANGPTL4, ANKRD44, ANKRD6, ANKS1A, ANKS6, ANO6, ANTKMT, AOAH, APCDD1L, APMAP, ARFGEF3, ARHGAP25, ARHGDIG, ARHGEF10, ARID3C, ARL2BP, ARNT2, ARSB, ASAH1, ASB1, ASB14, ATXN1, AVL9, B3GALNT2, B3GALT1, B3GALT6, B3GNT9, B4GALT3, BAHCC1, BCAS3, BCL2L1, BCL9L, BCR, BEND4, BLOC1S4, BLVRA, BMP8A, BMPR2, BPGM, BRD3, BYSL, C11orf24, C14orf132, C1QL2, C1orf53, C3orf70, CAAP1, CALHM2, CARD19, CASKIN2, CBX6, CBX8, CC2D2A, CCDC102A, CCDC112, CCDC124, CCDC149, CCDC167, CCDC171, CCDC50, CCDC85C, CCL26, CCND2, CCND3, CCNE2, CCNI2, CCR2, CD1B, CD276, CD48, CDADC1, CDC14A, CDC34, CDC42SE2, CDCA7, CDK5R1, CDKL5, CDKN2B, CDKN2C, CDON, CDPF1, CDR2L, CEP250, CEP290, CETN1, CETN2, CH25H, CHAC1, CHD6, CHFR, CHRAC1, CHST10, CHST11, CHST2, CHTF18, CIB2, CIDEA, CKAP4, CLCN4, CLIC5, CLN5, CMTM7, CNTNAP2, COG7, COL4A1, COL4A5, COLEC12, COLGALT2, COMMD6, COQ8A, CPNE3, CPPED1, CR1L, CRACR2B, CRLF3, CRTC1, CRYBG3, CSF1R, CSF3R, CTBS, CTDSP1, CTDSPL, CTNS, CTSO, CTSV, CYB5D2, CYBRD1, CYP2R1, CYP2U1, DAB2IP, DAG1, DCLRE1B, DDHD2, DENND2C, DEXI, DFFB, DGCR6L, DHCR7, DHRS12, DLGAP4, DMBT1, DNAH12, DNAJC9, DNASE2B, DOCK11, DOK1, DTL, DYNLL2, DYNLT3, E2F7, E2F8, EEF2K, EFNB1, EGLN1, EGLN3, EHHADH, EIF4EBP2, ELOVL1, ENKD1, ENPP4, ENTPD6, EPB41, EPB41L1, EPB41L3, EPHB1, EPHB2, ERN2, ERO1A, ETS1, ETV5, EXOSC3, EXT2, F10, F2R, FABP4, FABP5, FADS1, FADS2, FAIM, FAM151B, FAM161A, FAM181B, FAM20C, FAM217B, FAM222A, FAM43A, FAM89A, FARP2, FASN, FASTKD1, FAXC, FBP1, FBXO45, FBXO7, FDFT1, FGFR2, FIGNL1, FKBP10, FKBP5, FLOT2, FMN1, FPGT, FREM2, FRRS1L, FUT8, FYB1, FZD9, G0S2, GABPB2, GADL1, GALNT11, GAS1, GATAD1, GBGT1, GBX2, GCSH, GEMIN6, GKAP1, GLB1L2, GMNN, GNAL, GNAZ, GNPDA1, GOLGB1, GPC1, GPC4, GPR146, GPR176, GPR63, GPR65, GPRC5C, GPSM1, GPSM2, GPX7, GRAMD1B, GSTT1, GTF2E2, GTPBP10, GUCD1, GXYLT2, H6PD, HACD2, HCLS1, HEBP1, HECW1, HHAT, HHLA2, HIC2, HIP1, HK1, HLCS, HMGCR, HMGCS1, HMX3, HOMER2, HSD17B10, HSD17B11, HSD17B12, HUNK, HYCC1, IDH1, IDI1, IFT22, IFT38, IFT81, IKBKE, IKZF1, IKZF3, IL1R1, IL22RA2, IL31RA, IMMP1L, IMP3, INAFM2, INSIG1, INSYN2A, IPO13, IPO9, IRX5, ISM1, ITGB2, ITGB5, ITPKA, ITPRIP, ITSN1, IVD, JCAD, JPT1, KBTBD11, KCNB2, KCNH5, KCNK10, KCNK12, KCNK13, KCTD15, KDM5B, KIAA0513, KIAA1958, KIF21B, KIF24, KLHL14, KLHL7, KLHL9, KPTN, KREMEN1, L2HGDH, LAMB1, LAMB3, LDAH, LDHA, LDLRAP1, LGI2, LGR4, LHFPL6, LIMD2, LMF1, LNPEP, LRRC1, LRRC27, LRRC28, LRRC75A, LSM11, LY86, LY9, LYRM2, LYSMD3, MAF, MAGI3, MAN1A1, MAN1B1, MAN1C1, MANEA, MAP1A, MAP3K13, MAP3K21, MAPK11, MAPK14, MARCHF1, MARCO, MATN2, MB21D2, MBD3, MBOAT2, MCEE, MCM3, MCRIP2, MCU, MEIS2, MEP1B, MEST, METTL21A, METTL27, MEX3A, MEX3B, MFAP3L, MFGE8, MGAT3, MGAT4A, MGAT4C, MGME1, MIB2, MIGA2, MILR1, MINDY4, MINPP1, MLF1, MLH3, MMAB, MMEL1, MMP16, MOCS2, MPDZ, MPG, MPP1, MPP4, MPPED2, MPRIP, MPST, MRAS, MRPL58, MSANTD3, MSH6, MSMO1, MTCL1, MTERF2, MTERF4, MTG2, MTHFS, MTR, MVB12B, MYBL1, MYH10, MYO19, MYO1F, MYO6, MYOM1, MYORG, N4BP2L1, N4BP3, NARF, NBL1, NDST1, NDUFA13, NEBL, NEDD4, NEDD4L, NEIL3, NEMP2, NEO1, NEXMIF, NFIA, NHERF1, NHSL3, NKX6-2, NLK, NMNAT3, NMRAL1, NOA1, NPC2, NPNT, NPTXR, NR2F1, NREP, NRK, NSDHL, NT5C2, NUDT2, NXN, OAZ2, OLFML2A, ONECUT1, ONECUT2, OPN3, ORAI1, OTULINL, OVOL2, OXSM, P2RY2, P2RY8, P3H1, PACRGL, PAG1, PAM, PAQR8, PARM1, PARP16, PARVG, PAWR, PBXIP1, PCDH7, PCMTD2, PCSK5, PCYOX1, PDIA5, PDSS2, PEAK1, PEMT, PEX7, PGAP4, PGAP6, PGM1, PGP, PHETA2, PHKA2, PHYH, PI4K2B, PIGQ, PIK3C2B, PIK3CD, PIK3IP1, PITPNC1, PITX2, PKNOX2, PLA1A, PLA2G15, PLAAT1, PLAGL1, PLCB2, PLCG2, PLD1, PLEKHA2, PLEKHB1, PLS1, PLXNB1, PLXND1, PNKD, PNPLA3, PNPLA7, PODXL2, POFUT2, POLA1, POLE, POMGNT2, POP1, PPM1F, PPP1R26, PPP1R3D, PPP1R3G, PPP1R9A, PPP2R5C, PRDM4, PRKCB, PRLR, PRNP, PROM1, PRRG3, PSMG4, PTBP3, PTCHD1, PTER, PTGR2, PTMS, PTPN14, PTPN21, PTPN6, PTPRU, PUDP, PURG, PYGO1, RAB11FIP4, RAB36, RAB3IP, RAB9B, RAI2, RALGAPA1, RAP1GAP2, RARRES1, RBM47, RBMS2, RCAN2, RCSD1, RDH14, RETSAT, RFXAP, RGL1, RGMA, RGMB, RGS7BP, RHOBTB2, RIMKLB, RNF2, ROR1, RWDD3, SAMD12, SAXO6, SC5D, SCARB1, SCARB2, SCARF2, SCOC, SDHAF3, SDHAF4, SELPLG, SEPSECS, SEPTIN11, SEPTIN8, SERGEF, SERINC5, SERTAD4, SESN1, SFMBT1, SFRP2, SFRP4, SFXN5, SGCB, SGCE, SGSM1, SH3BGRL2, SH3BP1, SH3GL1, SH3KBP1, SH3RF2, SHC4, SHISA6, SHMT1, SHROOM2, SIGMAR1, SIMC1, SIRPA, SLC16A10, SLC16A7, SLC17A5, SLC1A6, SLC25A15, SLC25A42, SLC25A43, SLC27A1, SLC29A3, SLC2A12, SLC2A13, SLC2A5, SLC35C1, SLC37A4, SLC38A10, SLC38A6, SLC39A10, SLC41A2, SLC41A3, SLC47A1, SLC66A3, SLC75A1, SLC9A1, SLC9A9, SLC9D1, SLITRK2, SMOC1, SMPD3, SOCS2, SOX13, SPECC1L, SPICE1, SPINT1, SPOCK2, SPP1, SPRY4, SQLE, SRSF4, SS18, STARD13, STK17A, STK35, STK38, STMP1, STRADB, STXBP4, SULF2, SUMF1, SUV39H2, SVIL, SYNC, SYNE1, SYNE2, SYNGR1, TAAR1, TADA2A, TAGAP, TANC2, TBC1D16, TCAIM, TCEA3, TCEANC, TDP1, TEF, TEX30, TFAP2C, TGFB3, THUMPD2, TIMELESS, TIMMDC1, TIPE3, TLCD2, TLCD3A, TLCD4, TLE3, TM2D2, TM6SF1, TMEM119, TMEM129, TMEM132B, TMEM156, TMEM164, TMEM169, TMEM170B, TMEM174, TMEM178B, TMEM229B, TMEM260, TMEM268, TMEM64, TMEM74, TMTC4, TOM1, TP53INP1, TPBG, TPCN1, TPD52, TPM2, TPST2, TRAF5, TRAPPC9, TREM2, TRIM2, TRIM62, TRMT10B, TRPV2, TSHZ3, TSPAN12, TSPAN14, TSTD2, TTBK2, TTC12, TTL, TWSG1, TXNDC12, TYMS, TYRO3, UAP1L1, UBASH3B, UBTF, UGGT2, UGT8, UHMK1, ULK2, UNC5B, UNC93B1, UQCC1, USP28, UST, VANGL2, VCAM1, VPS13A, VSIG10L, WIPF1, WNK2, WRNIP1, XYLT1, YRDC, ZBTB25, ZC3H12B, ZDHHC12, ZDHHC3, ZFAND2B, ZFHX3, ZFYVE19, ZNF395, ZNF706

Column: mmc4.xlsx-Sheet1-mRNAs_with_Down-m6A_and_Down-expression
Genes (17): ANKS1B, CAMKV, COL4A5, GRTP1, IPO13, MAP1A, MBOAT2, MPRIP, MYH10, PKD2, PRUNE1, RHOBTB2, SERINC4, SH3GLB2, STYXL1, TBC1D8, UNC93B1
